Source: Rummagene, which extracts columns of genes from supplementary tables. Genes are given as human symbols even where the study used another organism, and not in the table's order.

Genes (537): AAK1, ABCA1, ABCG1, ACADVL, ACO1, ACOT1, ACOT7, ACTN4, ACYP2, ADGRE5, ADIPOR2, AFF1, AKR1B1, AKR1C1, AKR1C2, AKR1C3, AKT3, ALDH2, ALG9, ALOX5, ALOX5AP, AMBRA1, AMIGO2, AMPD3, ANKHD1, ANPEP, ANXA1, AOC3, APIP, APOC1, APOL6, AQP3, ARHGAP24, ARHGAP30, ARHGAP31, ARHGAP6, ARHGEF28, ARID5B, ARMC8, ASAP1, ASH1L, ATP10A, ATP1B1, ATP2B1, ATP2C1, AVL9, AXL, B3GNT7, BAIAP2L1, BBLN, BCAR3, BCAS4, BCAT1, BCL2, BCL2A1, BHLHE41, BSG, BTG2, C1QA, C1QB, C1QC, C1orf162, C2, CABLES1, CALM3, CAMP, CARD16, CASP1, CBLB, CCDC138, CCDC69, CCL2, CCL20, CCSER1, CD109, CD14, CD151, CD37, CD52, CD58, CD69, CD74, CD81, CD82, CD84, CEBPB, CERS6, CERT1, CFD, CHI3L1, CHIT1, CHP1, CHRM3, CHST11, CIRSR, CITED2, CLEC7A, CLIP1, CLVS1, CMIP, COG5, COMMD1, COP1, COX7B, COXFA4L3, CPE, CPM, CRIP1, CSTA, CTSC, CTSK, CUL1, CXADR, CXCL3, CXCL5, CXCL8, CYB5A, CYP27A1, DCAF5, DDAH2, DDHD1, DDX60L, DEFB1, DENND5A, DGKI, DOCK11, DOCK3, DOCK8, DST, DTNB, DZIP1, EEF1A1, EFCAB10, EFHD2, EGR2, EIF3E, EIF4A2, ELOB, EML4, EMP1, EMP3, ENG, EPB41, EPB41L3, EPB41L4A, EPB42, ERGIC1, ETV6, EVI2B, EVI5, FABP3, FABP4, FABP5, FAM107B, FAM20C, FAM89A, FARP2, FBP1, FBXW7, FDX1, FER, FGD5, FHL1, FLVCR2, FMN1, FN1, FNIP2, FOS, FOXJ3, FOXN2, FOXO1, FPR2, FRMD4A, FRMD4B, FTL, G0S2, GAB2, GALNT2, GAREM1, GAS2L3, GAS7, GBP2, GGA2, GK, GLDN, GNB1, GNG11, GOLGB1, GPC4, GPCPD1, GPD1, GPD2, GPI, GPNMB, GPRIN3, GPX3, GRINA, GRK3, GRN, GSAP, GSTP1, GYPC, HADHB, HAVCR2, HCK, HIF1A, HIPK2, HLA-A, HLA-B, HLA-C, HLA-DPA1, HLA-DPB1, HLA-DQA1, HLA-DQA2, HLA-DQB1, HLA-DRA, HLA-DRB1, HLA-DRB5, HMOX1, HP, HPCAL1, HPGD, HS2ST1, HS3ST2, HS3ST4, HYCC1, IFI27, IFI6, IFITM10, IGFBP2, IGLL5, IL15, IL7R, INHBA, IP6K1, IQSEC3, IRAK2, ISG15, ITGAX, ITGB1BP1, ITGB2, ITGB8, ITM2B, ITPK1, ITPR1, IVNS1ABP, JARID2, KAZN, KCNAB2, KCNMA1, KDM4C, KIF16B, KLHL29, KYNU, LAPTM5, LDHB, LGALS3, LGALS3BP, LILRB4, LIPA, LPP, LRCH1, LRPAP1, LSAMP, LST1, LTA4H, LY6E, LYN, MACC1, MAMLD1, MAP4K4, MAP4K5, MAPK14, MARCO, MATK, MCEMP1, MCF2L2, ME1, MERTK, MFSD12, MGAT5, MGST1, MGST3, MICOS10, MLPH, MME, MMP7, MMP9, MOB3B, MOGAT1, MRC1, MS4A6A, MSR1, MT1F, MT1X, MT2A, MTSS1, MYH9, MYO1E, N4BP2L2, NBEAL1, NBPF14, NCALD, NCOA1, NCOA2, NCOR1, NCOR2, NDUFA1, NDUFB5, NDUFS3, NDUFS5, NFAM1, NHSL1, NIBAN1, NLRP1, NNMT, NOP53, NPLOC4, NPM1, NRP1, NSF, NT5C2, NUCB1, NUPR1, OASL, OLR1, OOEP, OSBPL10, OSBPL11, OSBPL8, PABPC1, PACSIN2, PARP14, PARP8, PCCA, PCED1B, PCNX1, PCOLCE2, PCSK5, PDE3B, PDE8A, PDK4, PDLIM1, PEBP1, PECAM1, PELI1, PEX14, PFKFB3, PHLDA3, PIK3CB, PIP4K2A, PITPNC1, PKP2, PLA2G15, PLAAT3, PLAUR, PLD3, PLEC, PLEKHA6, PLEKHA7, PLEKHM3, PLEKHO1, PLXNC1, PNPLA6, POLR2J3, POR, PPARG, PPIC, PPP2R3A, PRAG1, PRH1, PRKCB, PRKCH, PRUNE2, PSEN1, PSME2, PSME4, PTPN12, PTPN6, PTPRJ, PVR, PYCARD, QSOX1, QTMAN, RAB10, RALA, RAPGEF1, RARA, RASAL2, RASSF5, RBFOX2, RBP4, RBPJ, RELB, RETN, RETREG1, RGCC, RGPD8, RGS1, RHOB, RIGI, RMDN3, RNASE1, RND3, RNF145, ROCK2, RPL15, RPL17-C18orf32, RPL21, RPL23A, RPL3, RPL31, RPL34, RPS10-NUDT3, RPS13, RPS2, RPS20, RPS27, RPS3, RPS4Y1, RPS6KA2, RRBP1, RSF1, RTN3, RUNX1, S100A10, S100A13, S100A4, S100A8, SAMSN1, SASH1, SCD, SDC2, SECTM1, SEMA6B, SENP5, SEPTIN11, SEPTIN9, SERPINA1, SERPINB5, SERPING1, SETD2, SETX, SFTPC, SH2B3, SH3RF3, SIK2, SIPA1L2, SIRPA, SLC12A6, SLC19A3, SLC1A3, SLC25A13, SLC27A4, SLC39A11, SLC39A8, SLC43A2, SLC7A8, SLC8A1, SLCO3A1, SMCO4, SMIM3, SNTB1, SNX10, SNX2, SOD2, SOS2, SPARC, SPATS2L, SPI1, SPIDR, SPN, SPOCD1, SPP1, SPRED1, SRGAP1, ST3GAL1, ST7, STAC, STARD13, STEAP1B, STIM1, STMN1, STOM, STON1, STX11, STXBP2, SUPT6H, SVIL, SYTL3, TANC2, TAPBP, TBC1D8, TBK1, TBXAS1, TCF7L2, TEX14, TGM2, THBD, THBS1, TIMP3, TKT, TMBIM1, TMEM131L, TMEM52B, TPRG1, TPST1, TPT1, TRAF3, TREM1, TRHDE, TSC22D1, TSPAN3, TSPAN9, TSPO, TTC39B, TUBB6, TUT7, TXN, TXNIP, TXNRD1, UBASH3B, UBB, UQCRB, USP4, VCAN, VGLL3, VMO1, VPS53, VRK2, ZBTB7C, ZFAND3, ZFR, ZHX2, ZNF148, ZNF385D, ZSWIM6
Column: Table_4.xlsx-Clusters-gene

Genes (1528): A2M, ABCA1, ABCG1, ABHD17C, ABHD5, ABLIM3, ABR, ACADVL, ACER3, ACKR3, ACO1, ACOT1, ACOT7, ACP5, ACSL1, ACSL3, ACSL4, ACTB, ACTG1, ACTN4, ACTR3, ACYP2, ADA, ADA2, ADAM10, ADAM17, ADAM9, ADAMTS2, ADGRE5, ADIPOR2, ADM, ADNP2, ADRM1, AGFG1, AGO4, AGPAT2, AGPAT4, AGRP, AHR, AIF1, AKAP13, AKAP9, AKIRIN2, AKR1B1, AKR1C1, AKR1C2, AKR1C3, ALCAM, ALDH1A1, ALDH2, ALDOA, ALG13, ALG9, ALOX5, ALOX5AP, ALPK1, ALPK3, AMBRA1, AMIGO2, AMZ1, ANGEL1, ANGPTL4, ANKHD1, ANKRD11, ANKRD28, ANKRD44, ANOS1, ANPEP, ANXA1, ANXA2, ANXA4, ANXA5, AOC3, AOPEP, AP1S2, AP2A2, AP3S1, APIP, APOC1, APOE, APOL6, APOO, APP, AQP3, AREG, ARF6, ARFGAP3, ARHGAP10, ARHGAP18, ARHGAP24, ARHGAP26, ARHGAP32, ARHGDIB, ARHGEF28, ARHGEF3, ARHGEF7, ARID1B, ARID3A, ARID3B, ARID5B, ARL15, ARL17B, ARL4C, ARLN, ARMC8, ARMC9, ARPC2, ARPC5, ARRB1, ARRDC3, ARSG, ARV1, ASAH1, ASAP1, ASGR1, ASH1L, ASMTL, ASPH, ATAD1, ATF3, ATF4, ATF6, ATG10, ATG7, ATOSB, ATP10A, ATP13A3, ATP1A1, ATP1B1, ATP1B3, ATP2A2, ATP2B1, ATP2B4, ATP2C1, ATP5F1E, ATP5ME, ATP6AP2, ATP6V0D2, ATP6V1B2, ATR, ATRAID, ATXN7L1, AUTS2, AVPI1, AXL, AZI2, B2M, B3GNT2, B3GNT5, B4GALT1, BABAM2, BACH1, BASP1, BBLN, BCAR3, BCAS4, BCAT1, BCL2, BCL2A1, BCL2L1, BCL2L14, BCL3, BHLHE40, BHLHE41, BLVRB, BMP2K, BNC2, BNIP3L, BOLA2, BORCS5, BRI3, BSG, BTF3, C12orf57, C18orf32, C1QA, C1QB, C1QC, C1orf162, C2orf68, C3AR1, C5AR1, C5AR2, C9, CABLES1, CALM1, CALM3, CALR, CAMK1D, CAMP, CANX, CAPG, CAPN2, CARD16, CARD19, CASP7, CASP9, CAT, CBLB, CBX3, CCDC138, CCDC18, CCDC30, CCDC85B, CCDC91, CCL13, CCL18, CCL2, CCL20, CCL23, CCL4, CCL4L2, CCN2, CCR1, CCSER1, CD109, CD14, CD163, CD163L1, CD276, CD300E, CD36, CD37, CD44, CD47, CD52, CD55, CD59, CD63, CD74, CD81, CD84, CD9, CD93, CD99, CDC37, CDC42, CDC42BPB, CDCP1, CDH23, CDK11B, CDKAL1, CDKN1A, CDV3, CEBPB, CELF2, CEP128, CERT1, CES1, CFD, CFL1, CH25H, CHCHD10, CHD2, CHD9, CHI3L1, CHIT1, CHKA, CHLSN, CHRM3, CHST11, CHSY1, CIAO2A, CIRBP, CIRSR, CITED2, CKS2, CLASP1, CLDN12, CLEC7A, CLIC4, CLIP2, CLIP4, CLN8, CMIP, CMSS1, CNBP, COL19A1, COL22A1, COL3A1, COL4A2, COL8A2, COLEC12, CORIN, CORO1A, COTL1, COX17, COX6A1, COX6C, COX7A2, COXFA4L3, CPD, CPE, CPM, CPPED1, CPT1A, CRABP2, CRADD, CREB5, CREBBP, CREBRF, CREM, CRIP1, CROCC, CRY1, CSF2RA, CSGALNACT2, CSKMT, CSRNP1, CST3, CST6, CSTA, CSTB, CTNNB1, CTNNBL1, CTSB, CTSC, CTSK, CTSL, CTSS, CTTNBP2NL, CUL1, CXCL1, CXCL16, CXCL2, CXCL3, CXCL5, CXCL8, CXCR4, CYB5A, CYCS, CYP1B1, CYP27A1, CYRIB, CYSTM1, CYTH1, CYTIP, DBI, DBT, DCN, DCP2, DCXR, DDX21, DDX3Y, DDX5, DDX6, DECR1, DEFB1, DENND4A, DENND4C, DENND5A, DERA, DGKH, DGKI, DHFR, DHRS3, DHRSX, DIAPH2, DISC1, DLC1, DLGAP1, DMD, DMXL2, DNAAF9, DNAH17, DNAH6, DNAJA1, DNAJB1, DNAJC25-GNG10, DNASE2, DNASE2B, DNMBP, DOCK10, DOCK11, DOCK4, DOCK5, DOCK8, DOP1B, DPEP2, DPYD, DPYSL2, DRAM2, DSE, DST, DSTN, DUSP1, DUSP16, DUSP2, DUSP23, DUSP4, DYNLL1, DZIP1, ECH1, EDEM2, EEF1B2, EEIG2, EEPD1, EHD1, EID1, EIF1AY, EIF2AK3, EIF3E, EIF4A2, EIF4G3, EIF5, EIF5A, EIF5AL1, ELL2, ELMO1, EMILIN2, EML4, EMP1, EMP3, ENG, ENO1, ENOSF1, ENPP4, ENTPD1, EOLA1, EPAS1, EPB41L1, EPB41L3, EPB41L4A, ERBIN, ERCC1, EREG, ERH, ERI1, ERRFI1, ESYT2, ETS2, ETV6, EVI2B, EVI5, FABP3, FABP4, FABP5, FAIM, FAM107B, FAM168A, FAM177B, FAM20A, FAM20C, FAM89A, FAR2, FARP2, FBP1, FBXL20, FBXO11, FCAR, FCGR1A, FCGR2B, FCGR3A, FCGRT, FCHO2, FCHSD2, FCN1, FDX1, FER, FGD4, FGD5, FGF18, FGGY, FGR, FHL1, FKBP15, FKBP1C, FKBP4, FKBP5, FLNB, FLRT2, FMN1, FMNL2, FN1, FNBP1, FNDC3A, FNDC3B, FNIP2, FOS, FOSB, FOSL2, FOXK2, FOXO1, FOXP1, FPR1, FPR2, FRMD4A, FRMD4B, FRY, FTL, FTO, FUCA1, FXYD5, FYB1, G0S2, GAA, GAB2, GABARAP, GABARAPL1, GABARAPL2, GADD45B, GALM, GAPDH, GAS7, GATAD2B, GBE1, GBP1, GCC2, GCH1, GFOD1, GGA2, GGTA1, GK, GLDC, GLDN, GLOD4, GLRX, GLUD1, GLUL, GM2A, GNA12, GNA13, GNA15, GNAI2, GNAL, GNAQ, GNB1, GNG5, GNPTAB, GPC4, GPCPD1, GPD1, GPNMB, GPR183, GPR75-ASB3, GPRIN3, GPX1, GPX3, GRB2, GRINA, GRIP1, GRN, GSAP, GSTO2, GSTP1, GTF2H5, GTF3A, GUSB, GXYLT2, GYPC, H1-2, H2AC18, H3-3B, HACD4, HADHB, HAMP, HBEGF, HCK, HCST, HECA, HECTD1, HERPUD1, HEXB, HIF1A, HINT1, HIPK1, HIPK2, HLA-A, HLA-B, HLA-C, HLA-DMB, HLA-DPA1, HLA-DPB1, HLA-DQA1, HLA-DQA2, HLA-DQB1, HLA-DRA, HLA-DRB1, HLA-DRB5, HLA-E, HLA-F, HMGN1, HMGN2, HMOX1, HNRNPA2B1, HNRNPDL, HOMER1, HP, HPGD, HPGDS, HPS1, HRH1, HS2ST1, HS3ST1, HS3ST2, HS3ST4, HSBP1, HSP90AA1, HSP90AB1, HSP90B1, HSPA1A, HSPA1B, HSPA5, HSPA9, HSPD1, HSPE1, HSPH1, HTRA4, HYCC1, ID3, IDH1, IER5, IFI27, IFI27L2, IFI6, IFITM10, IFITM2, IFITM3, IGF1R, IGFBP2, IGSF6, IKZF1, IL17RA, IL18R1, IL1B, IL1R2, IL1RAP, IL1RN, IL3RA, IL6, IL6ST, IL7R, IMMP2L, INHBA, INPP5A, INSIG1, INTS6, IQCN, IQGAP2, IQSEC1, IQSEC3, IRAK2, IRAK3, ISCU, ISG15, ITGA5, ITGAM, ITGAX, ITGB1, ITGB1BP1, ITGB5, ITGB8, ITM2B, ITPK1, ITPKB, ITPR1, ITPR2, IVNS1ABP, JAK1, JAK2, JAKMIP2, JAML, JARID2, JMY, JUN, JUNB, JUND, KAT6A, KAZN, KCNAB2, KCNE1, KCNK13, KCNMA1, KCTD20, KDM6B, KIAA0825, KIAA0930, KIF13B, KIF16B, KIF1B, KLF4, KLF6, KLF7, KLHL29, KLHL6, KMO, KMT2E, KYNU, LAIR1, LAMB1, LAMTOR1, LAMTOR5, LAPTM5, LATS2, LCP1, LDHA, LDHB, LDLRAD4, LGALS1, LGALS3, LGALS3BP, LGMN, LILRB4, LIMS1, LINGO1, LIPA, LITAF, LMBRD1, LMNA, LMTK1, LOC400499, LONRF1, LPIN2, LPL, LPXN, LRCH1, LRMDA, LRP1, LRPAP1, LRRC28, LRRFIP1, LSAMP, LSP1, LST1, LTA4H, LTAP1, LY6E, LY86, LY96, LYZ, MACC1, MACF1, MACROH2A1, MAFB, MALT1, MAML2, MAMLD1, MAN1A1, MANBA, MAP2K1, MAP2K3, MAP3K2, MAP3K5, MAP3K8, MAP4, MAP4K3, MAP4K4, MAPK8, MAPKAP1, MAPKAPK2, MARCKS, MARCO, MATK, MBNL1, MCEMP1, MCF2L2, MCOLN1, MCRIP1, MCRIP2, MCTP1, MCTP2, ME1, MECOM, MECP2, MED13, MEF2A, MEF2D, MERTK, MET, METRNL, MFGE8, MFSD12, MGAT1, MGAT5, MGLL, MGP, MGST1, MGST3, MINK1, MITF, MKNK1, MLPH, MME, MMP14, MMP19, MMP2, MMP24OS, MMP7, MMP9, MNDA, MOB3B, MOGAT1, MPC1, MPC2, MPEG1, MRAS, MRC1, MREG, MRNIP, MRPL54, MRPL57, MRPS6, MS4A4A, MS4A6A, MS4A6E, MSANTD3-TMEFF1, MSH6, MSR1, MT-ATP6, MT-ATP8, MT-CO1, MT-CO2, MT-CYB, MT-ND1, MT-ND2, MT-ND3, MT-ND4L, MT-ND5, MT-ND6, MT1F, MT1G, MT1X, MT2A, MTA2, MTCH1, MTDH, MTHFD1L, MTHFS, MTO1, MTSS1, MXD1, MYADM, MYH9, MYL12B, MYO1E, MYO5A, MYO9B, N4BP2L2, NACA, NAIP, NAMPT, NAP1L1, NARS2, NBEAL1, NBN, NBPF14, NBPF19, NCALD, NCKAP5L, NCOA3, NCOR2, NDRG1, NDUFA1, NDUFAF3, NDUFB1, NDUFB5, NDUFB7, NDUFB9, NDUFS3, NDUFS5, NDUFV3, NEDD4L, NEDD9, NEK1, NEK10, NEK3, NENF, NFAM1, NFAT5, NFKB1, NFKBIA, NFKBIZ, NHSL1, NHSL2, NICOL1, NINJ1, NKG7, NLRP3, NMB, NME1-NME2, NOL4L, NOP53, NOTCH2, NPC2, NPIPB3, NPIPB4, NPIPB5, NPLOC4, NR1H3, NR4A2, NR4A3, NR6A1, NRP1, NRROS, NSMCE2, NUCB1, NUCB2, NUMB, NUP98, NUPR1, NUTF2, OASL, OAZ1, OLR1, OOEP, OSBPL10, OSBPL11, OSBPL1A, OSBPL8, OSM, OTOA, OTUD1, OXR1, OXSR1, PABPC1, PACSIN2, PAFAH1B1, PALLD, PAPOLG, PAPSS1, PAPSS2, PARP16, PARVB, PC, PCED1B, PCNX1, PCOLCE2, PCSK5, PDE3B, PDE4A, PDE4B, PDE4D, PDE7B, PDE8A, PDGFC, PDIA3, PDIA4, PDK1, PDK4, PDLIM1, PDLIM5, PDLIM7, PDZD2, PEBP1, PELI1, PER1, PET100, PEX14, PFKFB3, PFN1, PGK1, PHACTR1, PHF20, PHF21A, PHLDA1, PHLDA3, PHTF1, PID1, PIK3AP1, PIK3IP1, PIK3R1, PIK3R5, PIP4K2A, PITPNA, PITPNC1, PKD2, PKM, PKP2, PLA2G15, PLA2G7, PLAAT3, PLAC8, PLAUR, PLBD1, PLD1, PLD3, PLEK, PLEKHA7, PLEKHB2, PLEKHG2, PLIN2, PLPP3, PLXDC2, PLXNC1, PNPLA6, PNRC1, POLE4, POLG2, POLR2J3, POLR2K, POM121, PON2, POR, PPARD, PPARG, PPBP, PPCS, PPDPF, PPIC, PPIF, PPM1B, PPM1L, PPP1R15B, PPP1R18, PPP3CA, PPP4R3A, PRAM1, PRKACB, PRKAG2, PRKCB, PRKCE, PRKCH, PRKN, PRMT9, PRR13, PRSS3, PRXL2A, PSAP, PSD3, PSMA7, PSMC1, PSMD11, PSME2, PSME4, PSTPIP2, PTBP2, PTEN, PTGS2, PTK2B, PTMA, PTMS, PTPN1, PTPN12, PTPN2, PTPRA, PTPRC, PTPRE, PTPRM, PVR, PYCARD, QKI, RAB10, RAB11FIP1, RAB20, RAB3IL1, RAB8B, RAC1, RAC2, RAD51B, RALGAPA2, RAN, RANBP2, RAPGEF1, RAPH1, RARA, RARRES1, RASA1, RASAL2, RASGEF1B, RASSF2, RASSF3, RASSF5, RB1CC1, RBFOX1, RBFOX2, RBM3, RBM4, RBP4, RBPJ, RBX1, RC3H1, RCOR1, RDX, REEP5, RETN, RETREG1, REX1BD, RFFL, RFX2, RGCC, RGPD5, RGPD8, RGS1, RGS10, RGS12, RHBDF2, RHOA, RHOB, RHOC, RHOH, RHOQ, RIGI, RIPK2, RIPOR1, RIPOR2, RIPOR3, RMDN3, RNASE1, RNASE6, RND3, RNF130, RNF144B, RNF145, RNF168, RNF19B, RNF24, ROCK1, RPA2, RPL10, RPL10A, RPL11, RPL12, RPL13, RPL13A, RPL14, RPL17-C18orf32, RPL18A, RPL21, RPL23A, RPL27A, RPL29, RPL3, RPL30, RPL31, RPL32, RPL34, RPL35, RPL37, RPL4, RPL41, RPL7, RPL7A, RPL8, RPL9, RPN1, RPRD1B, RPS12, RPS13, RPS15A, RPS17, RPS18, RPS19, RPS20, RPS21, RPS23, RPS24, RPS26, RPS28, RPS29, RPS3A, RPS4X, RPS4Y1, RPS5, RPS6, RPS6KA2, RPS8, RPS9, RSF1, RSL1D1, RSRC1, RTN3, RTN4, RUNX1, S100A10, S100A11, S100A13, S100A4, S100A8, S100A9, S100P, SAA1, SAMD4A, SAMD4B, SAMHD1, SAMSN1, SAR1A, SARNP, SASH1, SAT1, SBF2, SCD, SCGB1A1, SCGB3A1, SCO2, SCP2, SDC2, SDCBP, SDCCAG8, SDS, SEC14L1, SEC61G, SEC62, SECTM1, SEL1L3, SELENOF, SELENOK, SELENOW, SEMA3C, SEMA4D, SEMA6B, SEPTIN11, SEPTIN6, SEPTIN7, SERINC5, SERPINA1, SERPINB2, SERPINB9, SERPING1, SESN1, SETD5, SFMBT2, SFPQ, SFTPC, SGK1, SGMS1, SGMS2, SGPL1, SH2B3, SH3BGRL, SH3BGRL3, SH3BP5, SH3KBP1, SH3PXD2B, SH3RF3, SH3TC1, SIAH1, SIGLEC1, SIGLEC10, SIGLEC5, SIK2, SIK3, SIPA1L1, SIRPA, SIRT7, SKI, SKIL, SLC15A3, SLC16A10, SLC16A3, SLC19A3, SLC1A3, SLC20A1, SLC25A37, SLC25A6, SLC26A3, SLC27A4, SLC28A3, SLC29A1, SLC29A3, SLC2A3, SLC2A6, SLC31A2, SLC35F1, SLC36A4, SLC38A2, SLC39A11, SLC39A8, SLC41A2, SLC43A2, SLC44A1, SLC44A2, SLC45A4, SLC49A4, SLC66A3, SLC7A11, SLC7A5, SLC7A8, SLC8B1, SLCO2B1, SLCO4A1, SMAP2, SMARCA2, SMC6, SMIM20, SMIM3, SMIM30, SMOX, SMYD3, SNIP1, SNTB1, SNX10, SNX2, SNX3, SNX5, SNX9, SOCS3, SOD2, SON, SORT1, SP1, SP3, SPARC, SPARCL1, SPATS2L, SPCS1, SPDYA, SPDYE16, SPDYE5, SPEN, SPG11, SPG21, SPHK1, SPI1, SPIRE1, SPN, SPOCD1, SPP1, SPRED1, SPRY1, SPTLC2, SRD5A3, SRGAP1, SRGAP2, SRGAP2B, SRGAP2C, SRGN, SRI, SRP14, SSBP2, SSH2, ST3GAL1, ST3GAL6, STAB1, STAC, STARD13, STAT4, STEAP1B, STIM1, STK10, STK17B, STMN1, STMP1, STX12, STX18, STX2, STX3, STXBP2, SUMF1, SUMO3, SUPT6H, SV2C, SVIL, SYAP1, SYTL3, TAF15, TAGLN2, TANC2, TATDN1, TBC1D1, TBC1D14, TBC1D8, TBC1D9, TBXAS1, TCEAL9, TCF12, TCF7L2, TCOF1, TDRD3, TDRD6, TES, TET2, TEX14, TEX2, TFCP2L1, TFDP1, TFDP2, TFPI, TFRC, TGFBI, TGOLN2, THADA, THBD, THBS1, THRB, TIAM1, TIMP1, TIMP2, TIMP3, TLE4, TLR2, TMA7, TMBIM1, TMCC1, TMEM123, TMEM14B, TMEM14C, TMEM150B, TMEM165, TMEM167A, TMEM176B, TMEM184C, TMEM219, TMEM230, TMEM51, TMEM52B, TMEM59, TMIGD3, TMSB4X, TNFAIP3, TNFAIP6, TNFAIP8, TNFRSF12A, TNFRSF1B, TNIK, TNIP1, TNIP3, TNRC6B, TNS1, TNS3, TOM1, TOMM40, TOP1, TOX4, TPK1, TPM3, TPM4, TPP1, TPRG1, TPST1, TPT1, TRABD, TRAK1, TREM1, TREM2, TRHDE, TRIM25, TRIM28, TRIM38, TSC22D2, TSC22D3, TSPAN14, TSPAN4, TSPAN9, TSPO, TTC39B, TUBA1B, TUBB, TUBB4B, TUT7, TXN, TXNIP, TXNRD1, TYROBP, UBAC2, UBALD2, UBAP1, UBAP2, UBASH3B, UBB, UBC, UBE2D3, UBE2E2, UBE2H, UBE2R2, UBXN11, UGP2, UPP1, UQCC5, UQCR10, USF2, USP3, USP36, USP37, USP6NL, UST, UTRN, UTY, VAMP8, VCAN, VCL, VEGFA, VIM, VMO1, VMP1, VPS29, VRK2, VSIG4, VWA8, WDR45B, WDR49, WDR59, WDR74, WIPF2, WTAP, XPO5, XYLT1, YBX1, YBX3, YES1, YME1L1, YPEL2, YWHAH, YWHAQ, YWHAZ, ZBTB1, ZBTB16, ZBTB20, ZBTB43, ZBTB7A, ZC3H12A, ZC3HAV1, ZCCHC7, ZDHHC20, ZEB2, ZFAND2A, ZFAND3, ZFAND5, ZFAND6, ZFHX3, ZFP36, ZFP36L1, ZFP36L2, ZFP62, ZFY, ZFYVE16, ZHX2, ZMYM2, ZNF10, ZNF141, ZNF331, ZNF385D, ZNF589, ZNF706, ZNF90, ZNRF1, ZNRF2, ZSWIM4, ZSWIM6
Column: Table_5.xlsx-Clusters-gene

Genes (20): ALCAM, APP, BST2, CD48, CD52, CDH5, CRYGC, ERBB2, FASLG, IL1A, KIT, L1CAM, LAIR1, PECAM1, PTPRC, PTPRM, SELL, SEMA3F, THBS1, VEGFA
Column: Table_6.xlsx-Ctl_enriched_interactions-pathway_name

Genes (18): CD200, CDH1, CHDH, CRYGC, ESAM, F11R, FN1, ICOS, IGF1, MIF, NAMPT, OSM, SELL, SELPLG, SEMA3F, SPP1, THY1, VWF
Column: Table_6.xlsx-14d_enriched_interactions-pathway_name

Genes (14): APP, BST2, CD52, CD80, CDH5, CRYGC, FASLG, IL1A, KIT, OSM, PECAM1, SELL, SEMA3F, VEGFA
Column: Table_7.xlsx-Ctl_enriched_interactions-pathway_name

Genes (16): APP, CD200, CRYGC, F11R, FN1, GRN, IGF1, NAMPT, PROS1, PTPRC, PTPRM, RNASE2, SEMA3B, SPP1, THBS1, VWF
Column: Table_7.xlsx-42d_enriched_interactions-pathway_name

Genes (16): APP, CD200, CD22, CD48, ERBB2, FN1, GRN, IL1A, L1CAM, NAMPT, PROS1, PTPRC, PTPRM, SPP1, THBS1, VEGFA
Column: Table_8.xlsx-42d_enriched_interactions-pathway_name

Paper: PMC11294112 (part 2 of 2)
